Source: Rummagene, which extracts columns of genes from supplementary tables. Genes are given as human symbols even where the study used another organism, and not in the table's order.

Genes (7): CCNB2 SESN1 CDK1 PCNA CCND1 FABP4 FABP5
Column: mmc3.docx-0-Target

Genes (1175): SLC30A10 MARCKS ASXL3 FN3KRP MFAP3L JKAMP PRKAR1A GLO1 RNF170 MTR IRS1 CEP290 CHMP2B ACOT13 KCTD12 UBN2 KCNB1 ALG12 EP300 PLPPR4 RNF38 TBK1 INPP4A ARPC3 FAM217B S100A7A RANBP10 VCAN SHOC2 DCUN1D2 CDH10 TMEM167A NPY5R RELN BCL2 STOX2 NCOR2 AP5M1 SNX8 NOVA1 PTPN21 CDC16 CEP85L MMD2 CD226 ZXDC PHACTR2 KRAS ELF2 STX12 SYNM ORMDL3 RBFOX1 BNC2 KCNQ3 H3C13 PI4K2B RAC1 TBP ZNF536 XYLT1 CEP44 HDAC9 MKLN1 SEC24A GPC5 CADM1 NRIP3 DPYD GAS7 UTP25 GPR85 ELAVL4 JUN IFT140 MOCS1 SERPINI1 ANKRD52 RNF145 MED1 CRLF3 PPP4R2 HLF SHOX FGL2 DDX3X MARF1 TAFA2 TRIM33 NTRK2 SASS6 PDE8A DRAM2 RANBP9 KRT80 ALDH6A1 SLC4A4 CORO1C PCDH19 HNRNPK PDP2 DCAF5 FIGN BRD9 NOTCH2 PPHLN1 ZNF532 PLEKHM3 SUV39H2 PRTG PTGR3 RASSF8 CCDC117 FGF7 ELAVL2 FRRS1L UBQLN1 TMEFF2 SLC6A15 NPC1 ZDHHC2 CDKN1B QKI MCC GALK2 EDA CELF1 PPP1R15B COL4A3 SMAD5 SACK1B TAF12 APELA FHIP2A GAPVD1 ATG7 HS3ST1 HNF1B LGALSL METTL16 PHOSPHO1 KERA CTBP2 ZCCHC24 PFN2 DACH2 CLASP1 SLF1 DCUN1D1 ZDHHC12 CRISPLD1 UBIAD1 PPP1R9B OPN5 AKT3 TMEM65 TMEM14A ARL3 ZFHX4 NCOA3 LARP6 CBL GPATCH2 RDH10 DEPDC1B JCAD CTDSPL2 KDM7A KCND3 PIK3R3 KCNK13 AGFG1 EIF4E HNRNPD TAFA1 PDHX DEGS2 STX11 XIAP BRWD3 NTPCR GFOD1 CRKL EML5 SH3RF2 FAF1 ZNF711 SH3GL1 KANK1 CNEP1R1 EFNA5 KRIT1 RBM26 CERS6 SLC12A4 KBTBD3 ADK PKIA TENT4B SLC1A3 RHOA SKOR1 BBX ARHGEF7 PTBP3 ANO3 SLC1A4 MTSS2 CALN1 EMILIN2 LARP1B EEA1 SIM2 SMAP1 MYBL1 PRKG1 EIF3J CCR2 TEX2 TBL1X ROBO2 COPS8 KLF13 PSD3 JAG2 CLIP4 DZIP1 YWHAB PCGF3 KMT2C CACHD1 PDGFRA ATXN1 CDYL PIGA TTK NUP153 DGKH RPAP2 NRIP1 JAKMIP2 CYP26A1 ATP2B4 TBC1D22B TRAPPC3L HHIP GOSR2 SORBS2 TPCN1 ABCB11 FRS2 RBM38 TENM1 GABRG1 SRSF1 HOXA5 RUNDC3B PLPP4 CHRM2 NCBP2 GLRB LMO4 PRELP UBE2W RWDD3 SMAP2 KCNT2 RGL1 FNDC3B C1GALT1 ITSN1 PTCD1 DPYSL2 RBFOX2 HYCC1 LYPD6B MYOC ANKRD44 KLF12 RNFT1 ZBTB5 MATR3 ARIH2 DPP6 GUCA1C CARF PIK3CA PLD4 SPATA18 CHN2 GABBR2 MTPAP FOXF2 GRK5 SERINC1 ZNF652 DEAF1 MMGT1 INTS10 ZCCHC14 EIF3B CASZ1 RBFOX3 NFIB FANCC AP4S1 C6orf132 JAZF1 DNAJC12 KLHL15 FLI1 PRDM1 PPFIA1 GLCCI1 NFXL1 SLC35D1 LACC1 BHLHE41 ZMYM4 ARL5A IRS2 GFRAL NRXN1 EIF4H LARGE1 SLC5A7 TRIM71 BTRC INTS6L LRATD2 NEO1 TBX18 RFX7 RAB5A SIX3 PROX1 BNIP3L MAP2 ULK2 UBR2 MYT1 NIPBL PRKCA PREX1 CDY2B MSANTD3 USP46 STRN3 NSRP1 FAT3 DNAJB4 NOTCH1 MYLK RPS6KA3 FGF18 DDX3Y WDFY3 DAAM2 PIP4P2 KLF9 C10orf143 ITGA4 SYT1 RTF1 INHBA CDK19 DESI1 SESN3 VCAM1 PAIP2B YOD1 MIEF1 PRKACB TRPV5 MYCT1 MRRF TMEM263 CBFB DUSP1 GBP1 STKLD1 TAB3 SLC30A4 TTL GPR158 FOXP1 MAP3K1 F2R ADGRG6 PAK3 SLC39A14 SLC38A4 CCNG1 PPP1R3A NFIA SEMA6D LRATD1 SLC1A2 RIPK1 MED22 ASB4 PRKAB2 KLHL14 BICD2 LRWD1 HEATR5A FRMD4B KIF13A TMEM38B FHL2 CERT1 VASH2 MOSMO EIF1AY DPF3 SPTSSA CIITA PDE5A DOCK9 LHFPL6 SFRP4 RASGEF1C AP3S1 B3GNT5 PPP1R2 BABAM2 BLOC1S5 NRBP1 PUS10 PCNX1 BAZ2B ADIPOR2 PTPN12 MCM9 INSIG1 SIN3A JMY ANKRD6 AUTS2 SOCS6 ZMYND19 LAMA1 TAF3 SLC10A7 PTCH1 GABRA4 SNX5 GAB1 PAIP2 MED13 YWHAQ FXR1 EDEM3 PCNP METTL6 HACL1 CCDC47 TSPAN6 GREM2 TNFSF11 NUFIP2 VPS13A CDYL2 MIB1 ZFP36L2 C6orf62 ZEB1 CELF2 HPGD GNAI3 SLC38A2 TOB1 GPRIN2 ZDHHC17 CNTN3 NRCAM UNC119B CREB5 OLFML2A TMEM168 OMG RASA2 PPT1 TMEM131 PCSK5 USP30 DIXDC1 KCNA2 LIPA BASP1 SIK1 DPP10 NKX2-1 PDE1A HMBOX1 MAD2L1 OTOA WASF3 GRM5 FBXO33 NCAM2 RHOF ZC3H7A TLN2 PARD3B ABI2 YWHAG TBXT GNS IMPG2 CHPF2 RPS6KB1 MMP13 NRK SLC7A10 ASTN1 NUP35 KLHL4 NFATC2 UBE2V1 SLIT2 LMBRD2 CCDC149 ETS1 SCOC REEP3 PPP2R5C MAF PPP1R16B ACVR2B RSPO2 RD3 FMR1 TJP1 SRSF10 DLC1 SYT4 PTPN14 CFL2 PDC GALNT2 ATM EHD4 SERTM1 S1PR3 KCNH8 AP1S2 GNAQ ABHD17B SLC17A8 FBXL14 RABEP1 ATAD2B HSPA9 GLI3 FGD4 CBX4 SGIP1 BRSK2 PEDS1-UBE2V1 DCPH1 RNASEH2B GTPBP1 EFNB2 MBNL3 SLITRK1 NUDT2 EIF5B MAP4K4 MARCHF8 ADARB2 NIT2 CNOT6 BCL9 ESRRG FKBP10 CEP19 RBM12B MYSM1 GJC1 SLC19A3 NIBAN1 EIF5A SIK2 PRRG1 TAF4 NUMB RAB8B PTPN13 PRDM13 IL17REL HNRNPU CDH7 YIPF5 TRPM3 CEP55 STX1A AGPAT5 MPRIP AP1M1 FAM110C AGO2 MYPN PTEN FBXL7 GNA14 PHF12 KBTBD8 CAPN6 MSN AOAH CCSER1 PDS5B COL21A1 G6PC2 BLTP3A MTF2 GPR161 REEP2 KCTD11 TARDBP OPRM1 TPK1 TMEM200C ELOA FBXW11 NTF3 ZNF488 HVCN1 EVI5 HIPK3 ARCN1 TMC1 GABRB3 VEGFA LATS2 DPH5 PPM1B NYAP2 SMAD9 SH3BP2 AVL9 WWC3 PPP2CA ERP29 GUCY1A1 SEC14L5 PHACTR3 TAFA5 PAX2 PTHLH ADGRL2 TAB2 TCP11L1 MBD5 SPRED1 FUBP1 CHCHD7 TBL1XR1 ARL6IP5 SCAMP1 BCLAF3 SMAD2 BMI1 NLGN4X PHF21A ERRFI1 PSME4 CASK PCMTD1 PTAR1 DENND5A RUNX1T1 DCTD SRSF2 WASF1 MEX3A A1CF GATA2 BCL11B FOXN2 KHDRBS1 SEC61A2 CDY1B KMT2E LHX9 ACP3 PDP1 PPTC7 RIMKLB TMEM41B CHD9 TAOK1 SLC24A4 PHF21B ANK3 CITED2 DCX FAM234B CNNM2 FOXN3 ERG CLTRN NR0B2 TSC22D2 ZPBP EGLN1 TFAP2A GLIS2 XIRP1 HAPSTR1 HEG1 CSRNP3 NBEAL1 SCN5A MC3R BNC1 SNX13 IFT27 BICC1 MED28 PRDM16 BORCS8 GARRE1 VCPIP1 MOSPD2 CDY1 TFDP2 RNF43 CLASP2 EPS8 ZMPSTE24 SEL1L ABAT NR5A2 IL33R MTMR12 P2RY10 FSCN1 FAM219A PNRC2 ADGRA2 TMEM163 EIF2S1 FIGNL2 USP25 SLC38A6 RHOT1 NUDT6 FOSL2 GSPT2 RAB7A ZFAND6 RNF11 TRAK2 SLC35E1 MAP4K3 GRIA1 ZNF217 SOX5 CLIC5 IL1RAP NAV2 ERN1 PTPN11 PPM1E TSPAN5 HIVEP3 MAP1B HNRNPH2 RAPGEF2 HMGB3 ARFRP1 SERTAD2 EDNRB TAOK3 NOG PALM2AKAP2 PAX6 SOX2 SLC6A1 MBOAT2 C1D SLC23A2 ABCA1 ATRNL1 PLA2G15 PIP4K2A SAMTOR PPP2R2A NOAZFP B3GLCT CCNT2 WDR82 FAM3B LPIN1 PTBP1 FLT3 CKAP4 SCRT2 SENP6 GOLGA1 GPC6 EXOC2 ARID4B VEZF1 KLF6 MAPKAPK5 CAMSAP3 BACH1 ING2 CNTFR NBN SLITRK2 MAP3K9 KCTD6 CDR2 THSD4 DNAAF5 PLA1A ARRDC3 FYN ACER3 DUT SNAP29 NRG1 NXNL2 TENM3 POGLUT3 HEATR3 DIAPH2 SH2D4A IQGAP2 CYRIB CFAP221 LRP1B ARIH1 TRIM32 ZNF423 ABCE1 SPAST TBC1D12 NCOA2 SMURF2 ELL2 SECISBP2L DTNA ARL8B BDKRB1 RBM10 FUBP3 DENND5B WEE2 SLC4A7 CASTOR2 IQSEC1 TMEM200A ZNF148 RNF169 PRKCB CDC20 SRGAP1 RAB21 HAS2 KLB KLF5 ASAP1 TTC21B SDC2 MMP16 ETF1 MGA UGP2 GTF2A1 GUCD1 TBC1D2B KCTD15 NXPH1 ATP5MF-PTCD1 HMGCR SNX29 ZWILCH SMARCAD1 CREB1 RECK TP73 MANEA GTF3C3 RC3H1 DNAJC3 LGR4 RAP1B KREMEN1 ADAMTS3 ANKRD1 LRRTM3 RSBN1L PKD1 MMD PPP4R1 MAP3K7CL SPAG9 CECR2 PLPPR1 FNIP2 LAMC1 PLCL1 GDAP1 ZBTB20 ABHD18 ASF1A AMFR CYTH1 GUCY1A2 MYB CACUL1 PSIP1 GSAP CIRBP RAP2C SOX6 ADD3 SRSF6 KLF4 ABCG5 TMX4 RIC1 PIP4K2B RIPOR3 GRIP1 SCARF2 GPM6A BTF3L4 MEX3B TNFSF10 VAT1L PAWR WAPL PIKFYVE TTLL1 PWWP2A MXD4 CCDC39 PCBD1 COMMD3-BMI1 CDY2A RAB3GAP1 FN1 RAB18 STS SUPT20H PRKCI COMMD10 NUDT19 CARHSP1 CDH11 NCAM1 CLDN8 USP50 FOXF1 CYTH3 PTPRZ1 REV1 SCAF8 MAP3K5 PANK3 LRP4 PPP1R9A KIF2C AFF3 NRG4 PRRC2C NGLY1 TMCC1 HSPH1 ADCY2 NEDD4 FOXG1 FXN ABCB9 PELI2 SRF NCEH1 MOV10L1 ANLN TXNDC5 RAPGEF5 UBE2I PCDH8 SOAT1 LRSAM1 SUZ12 CDK17 HNRNPH1 CHIC1 MED15 SERPINC1 SULF1 JADE3 CYP27C1 DMD GUSB PPP6R3 PACRGL RASGEF1B TMEM161B SIRAL1 CAB39 ARSB ARFGEF2 KCNH7 SMO CTNND2 NMRK1 PPARG DACH1 ZFPM2 RGS2 DPY19L3 PLXNA4 FBXW7 GFER MYO9A BACH2 FARP1 SNAI2 XKR6 WBP1L CNTN4 ZIC3 ARHGEF10 SLC4A10 CNOT6L OSBPL6 NKD1 C11orf87 CHD1 CYBRD1 DENND1B LPP CENPU REEP1 CANX CMTM3 EXT2 NPY4R SNX12 ELOC LAMB3 UBE2V2 TEAD1 RILPL1 HOOK3 VTI1B SEC31B STRBP HJURP DNAL1 RAI14 ARGLU1 DLG5 RAB11FIP2 ZUP1 ACTR3 SKI DTL LRIG1 LPAR4 TMEM33 OSR1 DESI2 TRIO DPY19L1 SOX1 NACC2 WIPF1 SH3PXD2A ELK3 LYPD2 IL6 TMEM135 FRYL EIF4E2 SNAP25 TMEM132C ARHGEF3 UBAC1 ARHGAP6 ZNF292 PDE3A TPM1 RNF144B SLC25A42 GIT2 PDIK1L TNFRSF11B PNPLA2 HDAC4 NUP88 ADAMTS6 MEX3D RHOJ TFAP2C ASH1L PCDH9 IL5RA USP7 TGDS CXCL12 FSTL1 ARL9 NRBF2 RIMS2 KIF18A SMURF1 IL6ST CCDC148 RORB MASTL COL9A3 MTMR8 PLAT SIRT6 SESN1 CDH4 GABRR2 IGF2R AFF4 FLRT2 PEDS1 KHDRBS2 APLP2 GLI2 PPFIA4 RGS12 ITPR2 PGPEP1L PTCHD3 GPATCH2L FEZF2 VTI1A CHAC2 KDM4A LYPLA1 CCNJ YPEL2 RND3 SETD9 SGCE CEP120 PPP2R5E NAV3 SLC9D1 CDH20 MYH10 GOLIM4 GAN RAB11FIP5 CYRIA PREPL BMPR1A RUMY1 PUM2 MAPRE1 PARD6B MKX SAMD8 XRN1 OXR1 PAN3 PAPPA MYCN KCTD5 COL4A5 PPP1R12B
Column: mmc4.xlsx-Sheet1-Table_S2_The_list_of_Target_genes_of_miRNA

Paper: PMC11984591
